Paper: PMC3562415
Gene lists read by software from the paper's tables and supplementary files (Rummagene). Names were converted to human gene symbols, whatever the organism studied; row order is not kept.

Column: v1.xml-Table_1-P4-ATPase
Genes (14): ATP10A, ATP10B, ATP10D, ATP11A, ATP11B, ATP11C, ATP8A1, ATP8A2, ATP8B1, ATP8B2, ATP8B3, ATP8B4, ATP9A, ATP9B

Column: v1.xml-Table_2-Gene
Genes (11): ABCA1, ABCA12, ABCA2, ABCA3, ABCA7, ABCB11, ABCB4, ABCC1, ABCG1, ABCG2, ABCG4
